Paper: PMC5501756
Source: Rummagene, which extracts columns of genes from supplementary tables. Genes are given as human symbols even where the study used another organism, and not in the table's order.

Column: nihms847630.nxml--Level_of_Injury
Caption: their primary mode of community ambulation, while seven used wheelchairs for community ambulation. See **Table 1**  Participant CharacteristicsC5C3C6C7C4
Genes (5): C3, C4A, C5, C6, C7
